Paper: PMC12495292
Source: Rummagene, which extracts columns of genes from supplementary tables. Genes are given as human symbols even where the study used another organism, and not in the table's order.

Column: mmc3.xlsx-5I-Unnamed_0
Genes (5): HNF4G HNF4A SP1 RXRA REST
